Gene lists read by software from the paper's tables and supplementary files (Rummagene). Names were converted to human gene symbols, whatever the organism studied; row order is not kept.

Genes (5): CD160, KIR2DL1, KLRC1, KLRC2, KLRD1
Column: INNM_20_2527020.nxml-Table_4-Cluster_1

Genes (5): DDIT4, FKBP5, FLT3, KIT, ZBTB16
Column: INNM_20_2527020.nxml-Table_4-Cluster_2

Paper: PMC12239771
